Gene lists read by software from the paper's tables and supplementary files (Rummagene). Names were converted to human gene symbols, whatever the organism studied; row order is not kept.

Genes (8): ACTB, CHRNA1, CHRNG, GAPDH, MUSK, PPP1CA, RPL22, VPS26A
Column: pone.0097803.s003.docx-0-Gene
Caption: the muscle plasma membrane using LSC. Detailed methods are available in Methods S1 and **Table S3**  Primer and probe sets used in biomarker analyses. (DOCX)  Click here for additional data file

Paper: PMC4026380
